Paper: PMC11800142
Source: Rummagene, which extracts columns of genes from supplementary tables. Genes are given as human symbols even where the study used another organism, and not in the table's order.

Column: v1.xml-Table_2A-Unnamed_0
Genes (16): NR3C2, ESR1, PGR, RXRB, NR1H4, RORC, RXRG, NR6A1, NR2F1, RORB, PPARD, NR2C2, SF1, PPARG, NR2F2, ESRRG

Column: v1.xml-Table_2A-Unnamed_5
Genes (6): ESRRB, RORB, ESR1, RARG, RARB, RXRA

Column: v1.xml-Table_2A-Unnamed_15
Genes (23): NR4A2, ESRRB, NR0B2, NR2F6, RXRB, RXRG, PPARG, PPARD, ESR1, VDR, RORC, NR2F2, RARB, RORB, RARA, NR2F1, NR3C2, NR1I2, PPARA, ESR2, NR2C2, AR, NR1H4

Column: v1.xml-Table_2A-Unnamed_20
Genes (7): RXRG, SF1, RARG, VDR, ESRRG, RXRA, RORC

Column: v1.xml-Table_2A-Unnamed_25
Genes (18): ESR2, ESRRB, NR6A1, NR3C2, SF1, PPARA, ESRRG, VDR, RXRG, NR2F2, RXRA, TRB, ESR1, RARB, PPARG, THRA, NR2F1, AR

Column: v1.xml-Table_2A-Unnamed_35
Genes (7): SPG7, RORB, VDR, THRA, NR3C2, RXRB, PPARD

Column: v1.xml-Table_2B-Unnamed_15
Genes (7): MED27, RAC3, HDAC4, PPARGC1A, HDAC11, NRIP1, HDAC6

Column: v1.xml-Table_2B-Unnamed_30
Genes (8): NCOA3, NCOA1, HDAC5, NRIP1, MED17, HDAC9, HDAC11, HDAC6

Column: v1.xml-Table_2B-Unnamed_35
Genes (6): EP300, NCOA1, RAC3, NCOR1, HDAC11, MED1

Column: v1.xml-Table_3-No_Change
Genes (6): NR2F6, ESRRA, AR, NR0B2, NR0B1, NR3C2

Column: v1.xml-Table_3-Unnamed_4
Genes (6): NR6A1, NR2F1, NR2C2, ESRRG, SF1, ESRRB
